Paper: PMC3829853
Gene lists read by software from the paper's tables and supplementary files (Rummagene). Names were converted to human gene symbols, whatever the organism studied; row order is not kept.

Column: pone.0079282.s003.xlsx-Table_S3-Table_S3_A_full_list_of_signature_genes_for_all_three_subtypes
Caption: 3 (blue bar in Figure 2, with 480 genes up-regulated and 32 genes down-regulated, **Table S3 in File S3**)  This file contains Tables S3, S4, S6, and S10. (XLSX)  Click here for additional data file
Genes (1452): APCS, TACR1, ILF2, FBXO5, EFEMP2, ITGAL, CAVIN3, IGF1, ACTG2, MAPK4, TMEM47, RIMS2, UBE2L6, CD300A, SEMA6B, PREPL, TYROBP, OR10J1, KCNB2, ST8SIA4, ADARB2, PRELP, SRP72, SLIT3, NELFCD, CDKN3, AMBN, PQBP1, NOVA2, MAN1C1, GPR176, GPR173, DTL, SYPL1, THBS4, ELF1, SYNCRIP, RRM1, VGLL3, CCT2, CD86, FCER1G, NEK3, SMC2, TK1, EMC8, SFRP4, EVI2B, CD93, CAV1, CDH15, EVX1, PMP22, SNCB, CNOT8, SIRPG, CHST11, MRAS, POLE3, SNAP23, TIMP3, MYLK, APOBEC2, CDH4, GCG, MS4A6A, PHF20, MAP3K19, ASXL1, ADAM11, TTK, PSMD10, MATR3, VBP1, PRDM14, NEK2, CABP2, NR1I3, PDGFRB, LST1, GSS, MORF4L1, STK3, TOP2A, DIDO1, KCNMB1, RFC4, SS18L1, KDM8, CKAP5, CD14, OR1D2, OSER1, DNMT1, IGFBP5, GNAT1, F13A1, FBLN2, YME1L1, GNRHR, LAIR1, MRPS7, GZMK, CAPZA2, PDLIM3, NUP37, IQCC, CAPN7, STX11, POLR3K, LMNB2, FBXO24, TNFRSF13B, GUCA2B, NCR1, DKK3, NEUROD6, STAU1, RGS6, CCT4, PDHX, TNFAIP6, BMP10, GMPS, SAMD14, EPO, CA1, TAL1, PAK3, CASR, SRGN, ARF4, NUP107, NRP1, FBN1, MATN4, MOXD1, DPYSL3, SLC4A4, SLC18A3, YTHDF3, UBL4A, STAT4, ANKRD55, LGALS1, ANTXR1, CLU, TCP1, STMN4, HSD17B6, AKAP12, ADAMTS7, SMR3B, CHRNA2, OTOF, UPF3A, IVL, ARMCX1, GUCY1B1, COL1A2, HLA-DPA1, IL10RA, CHCHD7, FYB1, FOXP3, MRPL13, DZIP1, FEV, GIMAP5, CRISPLD2, COL5A1, LY86, SCN10A, TRIM17, ECM2, ITIH1, WNT6, MFAP1, SCNN1B, WDR12, C3AR1, COX6C, INTS13, EXOSC8, NYX, ACKR1, SLC30A5, ARHGAP11A, ADGRD2, IL21R, HECW1, IKZF1, CCL2, EIF2S2, MYL9, AKT3, RHO, POLR1D, MFAP4, HTRA1, BGN, HTR3B, MRPL4, DLGAP2, SYNE3, ATP6V1C1, RIGI, OLFML2B, MS4A4A, TIMP1, MBL2, RCE1, DPF1, ZNF771, TLR1, LCP2, TM9SF4, PALB2, TTN, NAP1L3, GTPBP4, C14orf132, CTSK, STAB2, FUT7, SAG, FBXO22, MS4A5, P2RX2, TEX13B, RUVBL1, BTNL3, RUVBL2, LIN7C, GREM2, CRYGC, MSH2, TRMT5, ARF6, HPCAL4, YEATS4, TOPBP1, BCLAF1, NR2E3, TGDS, POFUT2, G3BP2, MMP25, POLR2D, PRC1, POLR2K, EDN3, YWHAB, IFI6, CTNNBL1, C3, PTGER3, CCT6A, PHB1, RRP9, RAB21, ZNF706, ITGA5, COL5A2, CENPA, RAD51, NUSAP1, ARFIP1, CXCR6, PAX5, CBARP, SIGLEC8, HSPA1L, COPS2, MTERF3, PLAGL2, RAB2A, ADAM29, DPYS, ISG15, AFM, CD74, SPAG8, PRODH2, PRDM8, SNRPA1, ARL8B, TOMM70, RCOR1, KPNA3, SLC15A3, CADM3, PTGIR, CPSF6, EIF6, PDE2A, SERBP1, NRBF2, RFC5, UCHL5, KIF11, MPHOSPH8, MEOX2, RASSF2, DHX35, CUL4B, CHN1, UBE2A, CHUK, YTHDF1, AZIN1, CXCL12, NOTCH3, COL15A1, NOX4, CLIC2, SLC35H1, SCNN1A, JPH3, STEAP4, UBE2W, PNMA3, MRPL11, GOLT1B, FARSA, ALX3, PGLYRP4, UNG, KCNS1, RAI14, EFEMP1, RLIG1, DOK3, SERPING1, CLPX, PPP4R3A, SUPT20H, RMDN1, PSME3, CNGB1, SLC25A15, CD248, COPS5, ARL4C, ZNF646, PPIF, NENF, PARP4, TIMM44, FLNA, CANX, BCAP31, ILF3, ACOT8, GATA4, DAD1, ATP2A1, CNTN2, PTCRA, PCBD1, UBE2N, WSCD2, NDUFAB1, CCNA2, FKBP6, ANAPC10, GTF2F2, WIPF1, SLBP, ABCE1, IFI35, EIF3E, HPX, SLC34A1, PLXNC1, TMOD3, MYH13, GUCY1A1, HAO1, PLEKHO1, PNLIPRP1, THAP1, ANKRD2, MNDA, SP110, ISYNA1, NEUROD4, GINS3, EMX1, PSD, VCL, ADGRL4, FGA, FHL1, CD48, PSMD12, CPOX, IFI44, VCAN, PDIA6, SUMO2, GLT8D2, APC2, SHOC2, SYT11, TSHZ2, CDC16, PLN, MRPS34, CCL16, THBS2, MOB1A, APOH, ACTR5, MCC, CREB1, VCAM1, TRAF3IP3, TUT1, ADRA1D, MYOT, ASF1B, DYNLL1, MRPL18, GAS7, SPARCL1, CEBPE, SRPK1, CCDC22, RAB31, PITX3, SELENOF, FIRRM, CPNE1, GMFB, CLEC11A, HSPE1, MYCN, ACTR6, GYPB, CDC6, FN1, PON1, SSTR5, EMD, GBX2, SYT12, SELL, AQP6, SPTLC1, MEMO1, CAVIN1, DSN1, CKS2, SLC10A3, BIRC5, TMED10, SERPINH1, SDC2, ARL1, MELK, COL8A2, SERPINE1, EDEM2, CNIH1, POLD2, MORN1, UCP3, CPA4, AOC3, CAMK2A, KNG1, OR7A5, AVPR2, EDA2R, SH2B3, MAP4K1, CCDC33, ARHGAP15, CCN2, BIN2, LSP1, DPT, USP39, HTR6, ADGRL2, SERPINC1, KCNJ5, FTSJ1, MCM4, C11orf16, THEMIS2, BYSL, MAP3K10, HSPA14, F9, NCOA6, PRKD1, PDZRN4, AGTR1, BORCS6, MC5R, GTF2A1, TDRD3, SLC14A2, COLEC12, ARHGAP25, PALLD, EBAG9, SLC25A32, GIMAP4, UBE2V2, CILP, FLNC, PSMD8, TCF7L1, STAT1, CD177, MTDH, PDGFRL, CDT1, MYH11, CD79B, NPHS1, SLC22A8, CCN4, CHEK2, PLA2G7, HLA-DPB1, AKR1D1, KCNMA1, IGFBP6, DCPH1, HTR1B, CCDC59, RCVRN, LOXL1, MGP, CACYBP, SULF1, MRPS17, SNRPA, ACTL6A, SCRG1, BZW1, MAPK8IP2, IGFBP7, ZFAND1, ITM2C, NOS1, CD69, IRF9, NDN, PHKG1, NNMT, CHEK1, MAP2K1, VSIG4, TUBA1A, SFTPC, MX2, TCF4, PVRIG, PTN, CDC20, SCN3B, SYT2, SNX6, DPM1, FBLN1, TMEM97, TSR2, PROSER1, PRPF6, SPART, OR52A1, MCM2, MFAP5, MXRA7, JAM2, ATAD2, KPNA2, OGN, KCNH4, IGSF6, CTSL, TMEM45A, NCOR2, TRPC1, EIF2S1, ELOVL2, NPAS1, CTPS1, SNRPD1, SNAI2, DLEC1, PLEK, HPRT1, MYOZ3, MYL7, HLA-DMA, SPAM1, IGFALS, AGER, NXN, CD52, CACNA1G, CLEC4A, NXPH3, ARMCX2, PCYT1B, TM6SF2, SLC4A1, RASL12, NOC3L, PDIA2, PRX, BTK, NUDT21, MICU2, PIK3R5, DISC1, KIF3B, ITM2A, NCBP1, LBH, OLFML1, FGR, ASCL3, PRDX1, POLR1C, GDI2, FEN1, NEU3, NRAP, DOCK10, COL4A2, KHDRBS2, HAT1, ANAPC1, CFAP410, PAX1, MCM6, GPR162, ANGPTL2, EPX, EXOSC5, NGB, PDCD10, GMFG, NDUFB11, CD1B, PTPN11, DNAAF2, SPAG5, DDR2, GUCA2A, UPB1, ZWINT, FBXL7, HCLS1, P2RY10, LCP1, CDC50A, SEC24B, TCEAL2, MIS18A, KIF20A, RTRAF, GRPR, CLPP, FGF17, PPP1CC, COL18A1, ITGA2B, GABPA, PDE6G, FCGR2B, AHSG, PILRA, GPLD1, TGFB1I1, TCFL5, GPR18, ARHGEF6, RCN2, SPATA2, RBMS3, ARR3, OPRL1, CRX, ZEB1, RPAP3, MRPL44, SVIL, MYOZ1, PCOLCE, CDC40, SSRP1, EIF5, TPP2, TERF1, PTPRM, PPP1R2C, EXO1, POMP, SRPX, CRISP1, KIF2C, KCNC1, RAB5IF, FAP, ADAM12, TRPM3, CSF2RB, DES, MTO1, DOHH, AEBP1, KCNJ8, SCAMP5, KIF5A, FEM1B, SPTB, ETNPPL, H2AZ1, NIP7, RAC2, WBP11, AQP8, SMCP, TRIP13, AMHR2, CLEC2B, CENPN, ICOS, MARCHF5, ADAMTS12, PLA2G10, IL13, IRAK1, SEC23IP, LUZP4, LILRB1, VEGFC, ADCY8, P3H1, GATA1, PARPBP, SLC22A7, DDX21, PPP1R16B, LHFPL6, RNF113A, ATP2B4, GIPR, RBM28, HELLS, E2F8, ZNF146, MAPK8IP3, TP63, GDF2, CEMP1, F13B, NBN, PTPRT, CD3E, CDC123, CCT5, DIABLO, ABCB9, GHRHR, ACTR10, GLI3, NR3C1, CETN2, ADNP, PCDHB1, FAM110B, XPOT, CD3G, C7, CYBRD1, OLFML3, OPRPN, DONSON, EPN1, CSHL1, KCTD17, RAN, POLE2, SRP54, ATP8B2, RBMS1, TLR8, MSN, C1orf54, TP73, INKA2, RAD21, SNW1, CD247, MRPL15, SP140, MEF2C, CYP7A1, ATP2B2, RAB3IL1, PPP1R17, TCAP, GAD2, CSRP1, CSE1L, DIO1, SUV39H2, SLAMF8, CCNT2, HLA-DRA, TUBB6, ATIC, CDK5R2, CYBB, CNN1, ICAM1, TSPAN4, SERPINF1, IFIT1, FBL, NTRK3, RAD51AP1, TIMM50, ACP1, GPX5, DEPP1, SARDH, ARFGEF1, NUFIP1, SELENOT, TMEM140, WWTR1, CAVIN2, BEST2, ACP5, HYDIN, GSDME, GNG11, ELK3, STOML2, SLC12A3, SPAST, ABCB11, SNCG, MXRA8, CTNNA3, NCAPG2, AURKA, PCNP, TMEM59L, INTS8, CDC25A, NPPA, MYO1F, LSM2, EIF4A3, WNT7B, TLR2, LPP, CXCL13, RAB22A, TPST1, TAGLN, CCDC70, PCID2, CLIP3, ADAMTSL3, EMCN, RCN3, SSX3, COL6A2, CACNG5, SLC17A7, STAB1, AAR2, ATP1A2, HAP1, DEPDC1, CD37, TIE1, TCF15, SAMSN1, CLDN11, FXYD1, COL10A1, HAND2, CCDC69, CHRNE, GLYAT, SPC25, PSMA1, TTC28, LYVE1, MTMR8, P2RY13, KIF22, TULP1, IL2RB, MKI67, PRMT8, SV2B, PAPPA2, GRIN1, GYS2, SOX15, FZD4, CFH, CACNG2, BNC2, TRAT1, KIF23, CDCA4, PDE1A, HLX, TEX13A, PPP1R3D, PSMA5, NKX2-8, RBX1, SCYL2, MED4, GDAP1L1, CXCR4, SLC10A1, CPNE6, ASNSD1, OSGIN1, PLK1, COL3A1, ATG5, NIBAN1, RNF6, SLC1A2, SYT5, CCN1, CD2, ECT2, DR1, B4GALNT1, DIS3, SHMT2, ODF1, C1QBP, CLEC7A, CSTF1, ARVCF, ITGA7, AURKB, NEUROG1, FANCI, TUBG1, IFI44L, TPD52L2, INTS6, SSR4, EML1, UCK2, SSB, UXT, CDH11, CAMK1G, OR2H2, LHX3, CACNA1I, PURG, AKAP11, LOX, IRF7, FBLN5, MAGOH, TRAP1, SLC12A4, GFRA4, HEG1, NECTIN1, ASPN, MAD2L1, IFT52, AXL, ALOX5AP, STK24, PKD2, SLC26A1, COX7A1, GLP1R, TPRKB, NFS1, PALMD, SMNDC1, RGR, KCNQ2, CLEC2D, MCM10, KCNF1, CAB39, TMCC2, LECT2, PRRX1, CHST8, SGCE, ZNF639, C8B, RFC3, ART1, POP7, CCT7, GRPEL1, SSR1, VSX1, FXYD6, HRH3, TKT, WASHC5, SPHK1, MX1, PRR16, KARS1, CLDN8, LILRB2, WAPL, GML, CYP2C8, ANK2, CSF1R, DDX27, MRPS31, MAB21L2, CDO1, CDK8, CALD1, GIMAP6, CD38, DLL3, GABRA1, GPR171, SNAPC2, HSPB8, ROM1, DOCK2, TMEM35A, BRCA1, SPTLC2, SNRPF, CCNB1, THAP3, TSPYL5, FTCD, EZH2, PEX5L, PDGFC, ASCL1, CPB2, TPX2, LAS1L, LMOD1, RALY, HPD, CER1, RAB11A, COL6A3, DCK, GOLGA5, SLURP1, SSTR3, CD4, GPR65, MARCHF1, CDCA3, RASGRF1, SLC6A11, C1S, ACTN2, POSTN, USP1, PGM3, TUBGCP3, GHSR, STIP1, TWIST1, MTRF1, PRKN, B3GNT4, CD53, PALS1, TACC3, AHCY, HRK, UFM1, ARMC1, FEZ1, PTBP1, RARRES2, VIM, ADA2, ADORA1, CCL8, ZEB2, CNR2, MRPS30, PGK1, NUAK1, DDX18, AGPS, PLK4, GABRR2, THBD, SOX10, CA14, HRG, VARS1, YIPF5, PTPRCAP, SSX5, ITK, C1QB, CEP55, PLP1, AIF1, CLDN17, AMD1, NUP98, VRK1, MAP7D1, PAPOLA, EXOC5, PSMD14, MAP1B, MPDZ, ITIH4, LUM, SUCLA2, GNAI3, HNRNPR, PPM1G, RFC2, HPSE2, TM6SF1, PSMA7, SAMD9, A4GALT, KCNA6, PTPRC, MMRN2, GFPT2, SLIT2, MTHFD2, SLC12A5, HSD17B10, HMMR, IFI30, MTFR1, CD27, UMPS, USPL1, DCLK1, NCKAP1L, CSPP1, KCNE4, POPDC2, EIF3J, CHRDL1, SEC14L3, MOB4, NCR2, VCPIP1, CLCN1, NSDHL, GFRA2, RNF139, GJA4, DERL1, THY1, CDH5, CCL5, GH2, TPSD1, GFM1, ADAMTS5, EMP3, LTBP2, LSM4, POU2F2, CYRIA, CHRM2, MED6, OR1A1, LSM5, RHOH, CDK4, MC2R, CDCA8, C9, ARFGEF2, TLX2, DBF4, MTCH2, KIFBP, KCNN1, CDK5RAP1, LRCH1, NLGN3, IFIT3, PLA2G5, ADAM20, NID2, KLK13, SETBP1, EBNA1BP2, MFAP2, MRPL42, CUL2, MAG, IDH3G, MS4A12, GYPA, COPZ2, DDX3X, CHAF1A, COL1A1, NCAPD3, GFAP, ACTC1, SPARC, XAF1, ANGPTL3, NOLC1, SOX5, ITGAM, MEIS1, PTK2, OAS2, SPOCK1, NCAPH, ADRM1, ADCY1, SSPN, SMC4, RRM2, SLAMF1, BASP1, APOBEC3F, PCDH9, GPR52, TUFM, TMED2, GPR12, SLA, TNK2, MFN1, HCK, PAICS, DAAM2, UBE2D3, CD96, ATP2B3, PDS5A, CCL18, SEZ6L, LAPTM5, MEPE, MED21, UBE2G1, MYO5A, KIF18A, MCM3, CUL4A, ITCH, TFAM, NKG7, GEM, BEST1, TAF4, AIFM1, POU3F1, FNDC8, TNP1, MYCT1, NCF2, ENTPD1, ACTR2, IFRD2, IL1R1, CHRND, BHMT, HCN4, ALOXE3, ADRA1A, GYPC, HSPA4, GPM6A, CLIP4, TAF9, ISLR, PUS7, LZTS1, INHBA, SPDL1, PPP2R5C, ZNF532, SAP18, PAX3, NMD3, IFIT2, MYOG, DENR, CPLX2, RAE1, ADGRA2, CD163, ZC3H13, FGF21, MITF, DPY19L4, CHRM5, NMRK2, ITGB2, RASGRP1, C1QA, MAF, MXRA5, CLCF1, ZFPM2, NIT2, AUNIP, SP100, MAFB, PA2G4, ADGRB1, PLEKHB1, CYP2E1, LDB2, KRT38, AKAP6, LY96, MPP2, STIL, PRIM1, QKI, MDFIC, CHRNA4, EEF1E1, TMPO, TOMM22, ACRV1, HSPB6, CRTAM, WDR18, RSAD2, UQCC1, SLAMF7, GNAO1, CD3D, HLA-DMB, DUSP11, GPALPP1, SLC22A6, RB1CC1, RPL3L, GRIK5, ANKRD53, SLC33A1, BCHE, SNRPC, BST2, ERCC6L, EMILIN1, CDH19, MAGEH1, RACGAP1, CRHR2, CRYBB2, GPNMB, CACNA1F, CDKL5, CHRNB2, MRC2, EMC2, SPTBN4, DHX15, RBMX2, HCN2, MGAT2, RPN2, G6PC1, ATF1, GID8, ASIC4, TRPV4, GRM7, TFEC, CASQ2, CAND1, POFUT1, ABCD3, TOMM34, GJA1, PKNOX2, HSPD1, TNS1, CADM4, TIMP2, NDC1, GPX3, CCDC40, CLEC3B, CD6, EHD2, GJA5, MRPS2, CA4, SCAND1, XPO4, RPE, EXTL1, FCGR2A, MCM7, CFB, CCR1, OIP5, HTR7, UTP14A, SYN1, KRT3, PBK, EFS, DCN, UBE2C, FOXM1, UBR5, C5AR1, DLG4, PDPN, CPNE3, C8A, RNASEH2A, POMC, SMARCA5, KCNC2, TRPC4AP, OR10H3, OR5I1, TUB, SLC31A2
